Paper: PMC7431602
Source: Rummagene, which extracts columns of genes from supplementary tables. Genes are given as human symbols even where the study used another organism, and not in the table's order.

Column: fendo-11-00465.nxml--Cytokine
Caption: potential targets for the treatment of osteoporosis. Various T cell cytokines are listed in **Table 1**  Roles of various T cell cytokines in the regulation of osteoclastogenesisRANKLRANKOPGTNFαM-CSFIL-4IL-6IL-7IL-8IL-10IL-17IL-27IL-12IL-15IL-23IFN-γ
Genes (10): IL10 IL27 TNFRSF11B IL17A TNFRSF11A IL7 IL15 TNFSF11 IL6 IL4
